Source: Rummagene, which extracts columns of genes from supplementary tables. Genes are given as human symbols even where the study used another organism, and not in the table's order.

Genes (1645): GP1BB, RANBP2, UROD, MED14, ATAD2, TIMM8A, PLEKHA3, PSMA5, BAZ1B, WDR33, AFF1, SCAMP3, PPP2R5B, ICE1, RBM42, PAICS, MIA3, OBI1, HSPA5, TANK, H1-10, TEX2, TRIM28, VDAC1, BSDC1, ANAPC5, MYO5A, MAP3K7, CTNND1, HNRNPD, SLC4A10, DTX3L, LYST, IRF2BP1, FOXM1, GAB1, VRK3, DDX10, MAPK14, MED18, SMPD4, LMNB1, ZRSR2, PSEN2, FYB1, NUP50, EHBP1L1, TNS1, FRMD4A, NOC2L, RBM4, EIF4B, AKAP17A, CEP85, CLK3, AKAP1, PRPF40A, ZC3H3, RBM26, RAPGEF6, DENND1A, RAP1GAP, MED19, SRFBP1, GMPS, MAP7D1, RPL12, CORO7, POM121C, USP10, STOML2, RTF2, ASAP1, SEC16A, PTPN7, EIF5A, CPSF6, GEM, WEE1, ANKS1A, PWP1, REPS1, PDCD4, CWF19L2, BRF1, OSTM1, CENPL, BTBD7, HSPA1B, DOT1L, RAB22A, SET, RBM27, LRCH1, GFI1B, LASP1, PPP1CB, NUP153, DCP1A, FRS2, ANAPC1, TFE3, POLA2, BRPF3, RAB11FIP2, MCM6, ARHGAP15, EXOC7, PPIP5K2, SHARPIN, BCL6, CDH1, HEMGN, ALDOA, C14orf93, HNRNPC, ZNF768, NCOA2, NFX1, RAB3IL1, SRSF6, PNPLA2, ARHGEF2, HSPD1, IL1RAP, SRSF2, NSFL1C, TP53I11, USP9X, SSH2, CCDC86, SLC12A6, COL19A1, STT3B, HSPB1, CDS2, ATP11B, TLK2, F11R, PER1, FOSL2, HBG2, SACK1A, ZNF777, PCYT1A, C2CD5, RBM8A, RPGR, PIKFYVE, GPI, E2F2, SBNO1, SEH1L, RBM23, ADD1, LSM14A, BMP2K, TTC33, CAP1, C1orf35, NCBP1, REV1, CEBPE, FTH1, CTPS1, CUL3, NEK3, SHC1, IWS1, TOB2, MED1, SRRT, DDX39A, SRSF4, PSMA3, ATP11A, LYAR, ARAF, RNF20, SLC25A37, HNRNPL, LARP1, FASN, DLG1, DOCK2, PNPLA6, ANKLE1, RNASEH2A, ARFGEF1, AKAP11, EPB41L2, SUPT16H, NUP35, EZH2, EEF1D, CERT1, MICALL2, LARP7, NARF, USP33, KDM2B, HBB, BCLAF1, FXR2, CARHSP1, COG7, SNTB2, DFFA, GPAT3, BORCS6, TOM1, MED26, DYNC1H1, HTT, KIDINS220, ACAP1, SOS1, OGFR, GMPR, CCDC6, BPTF, DAB2, PLEKHA2, ESF1, SF1, PSMG1, RPL14, ATM, MSL1, WNK1, BORCS5, BICD2, CHMP1A, PHF3, CC2D1A, NCKIPSD, ARHGEF6, CLN3, ARHGEF12, CCP110, THYN1, CAT, HPS5, MAP3K8, NR2C2, GRWD1, ZDHHC14, VIRMA, RFX5, GPSM3, DENND5A, RRAGC, ZNF638, PLD1, SNRNP70, AMMECR1, SUGP2, STX7, MTMR12, JADE3, EPS15L1, RBM15B, ZYX, DLGAP5, WDR62, SRSF10, CLN6, RPS2, N4BP1, SPAG9, USP24, TRA2A, PSD4, CEP170, PAK1, RESF1, IBTK, MFSD2B, HBA1, RICTOR, NUP54, PRR5, SNAP23, KIAA0930, RSRC2, HNRNPH2, SYNJ1, HP1BP3, CTNNBL1, KDM5B, TCOF1, LARP1B, ARHGAP6, RBM39, OSBPL7, PIEZO1, CCAR2, G6PD, GPS1, GAPDH, HDAC5, MKNK1, PCM1, TAF7, LSM11, SSH3, DMTN, CETN2, HELLS, SSH1, SKIL, ATOSB, OCIAD1, EIF3G, LMNB2, MDH1, UTP18, MAP3K2, CDK12, KMT2B, DCAF8, KMT2C, DENND4C, LIMA1, NUMA1, MAPK6, PTCHD1, UFD1, PFKL, PEAK1, MBOAT2, MPLKIP, AKAP19, SAMD1, KLC1, BORA, NUSAP1, TMC8, YTHDC1, OFD1, RABEP1, ARID4B, PCYT1B, IGF2BP1, CLASP2, ECRG4, GTF2F2, API5, RETREG2, RFX1, VIM, PPA2, ANKLE2, UBE4B, BICRAL, BNIP3, CDK2, MYO9B, NBN, KANSL1, ZC3H11A, ADD2, SLK, TCP11L2, PSMA4, PDS5B, ZNF22, PALM2AKAP2, DNAJC8, USP4, WDR4, RB1CC1, ARHGAP17, WTAP, HARS2, FBXO4, CENPC, TSC1, MICALL1, KDM1B, BRD4, XRCC1, CLEC16A, TBC1D25, SLC4A1AP, TEPSIN, UBTF, WWC3, SAXO6, ZNF687, ANP32B, GAS2L1, SDAD1, TNIK, TMEM237, CAPZB, OXSR1, LPIN2, KSR1, CPSF3, PI4KB, NUP214, SRRM1, EIF3C, TSC2, TCEA1, CAMSAP1, SUGT1, RAF1, DDX24, NELFE, SLC38A1, ARHGAP23, CNOT2, C2CD3, MARK2, RSBN1, PDS5A, BUB1B, BAD, MAP2K2, NIPBL, RAB12, JMY, SSRP1, MINDY3, H1-0, GAPVD1, SYNRG, NUF2, IKZF4, REC8, MAVS, BCL11A, LDB1, RPS3A, GPR65, ZFPM1, PARN, DDA1, HDGF, RBM33, ARHGAP25, PTTG2, PPAN, TPX2, RSF1, ACAP2, ZMYND8, NRDC, MTF2, HECTD1, PPP1R7, C10orf88, PABPC3, G3BP2, RAD23B, RALGAPB, NSD2, CTNNB1, FHOD1, MAPK8IP3, CDK17, RBM25, FNBP1L, GRB10, ALS2, RBM14, PRDX2, DYNC1LI1, NEK4, USP6, BRCA1, TOPORS, APOOL, APEH, ASCC2, TAB3, TP53, BARD1, ADGRG1, SLC39A8, SF3B1, MCM5, HNRNPA1, VAPA, ANKRD17, VDAC2, NCOA7, SLC29A1, ATAD5, SH3GL1, CCDC88B, VPS13D, BRD8, HNRNPA3, SIK3, DENR, STAM, NEXN, NNMT, ABLIM1, CCNL1, ARHGAP1, NUP155, ZNF592, DOK3, U2AF2, RCSD1, METTL3, HNRNPLL, SMC5, PAN3, MATR3, FAM234A, USP8, TCP11L1, MTMR2, PSMC5, CASC3, PSMF1, TSC22D4, ZDHHC5, ZCCHC7, RPTOR, SCAF1, FRYL, DEAF1, TXLNA, PLAA, H1-2, ARFGEF2, TTC7A, MARK3, SCAMP2, RANBP10, KANSL3, STRN4, GPATCH8, RPRD2, SPN, GTF3A, FHDC1, DNTTIP2, MARCKS, MAST3, EI24, RIPOR1, RAPGEF2, RAB23, PPP1R10, GGA3, YTHDC2, BAP1, NOL8, AKAP13, CSRP1, CEP192, IRS2, STK11, KDM2A, ISCU, ACTL6A, HNRNPM, RNF169, UBAP2L, AHSP, CHAMP1, PPIL4, EIF2S3, SCML2, TMEM176B, RMDN3, RPRD1B, DNM1L, IRAK2, CKAP5, PPP1R15A, NFIC, SLC43A2, MIER1, GALNT4, MRPS16, PTPN1, AKAP10, POU2F1, LATS1, NUFIP2, STAT5A, CIC, ACACA, CHERP, RPL34, SERBP1, CDC27, TAF12, MTFR1L, PACS2, EPRS1, ZC3H14, PFKFB2, PGM2L1, TTLL12, STK11IP, PSMB10, SUCO, CD2BP2, PTPN12, CREB1, MAP4K2, APBB1IP, PPP4R2, RGS12, ALAD, TBC1D4, NPAT, SRSF7, EPS15, EDC3, TP53BP1, UBA1, RAB35, VPS13A, CDK10, SHMT2, GNL1, MORC3, HEATR5B, GCC2, BIRC6, NDUFV3, WIZ, KDM5A, GIGYF1, HEATR6, MEPCE, CDK11A, APLP2, RPA2, SP110, MAPRE2, PIK3C2A, CENPA, SENP7, PDCL, MOSPD1, IQSEC1, PANK2, MSH6, VCPIP1, NCOR2, TPRA1, NCOR1, RAD54L2, PSMC1, PKN1, CLASP1, USP36, ITPRID2, TRAFD1, SERINC1, DDX23, ZBTB7A, FIP1L1, RAB11A, PDLIM5, TONSL, KLF3, PCBP2, PABIR1, BIN2, RPS6KA3, NCAPH, TRMT1, PROSER1, PBX2, L3MBTL3, MTMR3, RAB1A, TALDO1, DDX21, OSBPL3, SSX2IP, ZNF609, RANBP3, SRSF3, SPTB, HPS4, CLCN2, NADK, CARS1, ATP7B, PML, SMIM1, PSMD11, BCKDHA, CHIC2, ZEB2, KLC4, GYS1, RAP1GAP2, MACIR, FTSJ3, ACAD9, SRPK2, RALGAPA1, RASAL3, SLC7A6OS, MRGBP, EIF4G2, SLX4IP, WDR44, SPTBN1, PBDC1, ZNF622, WDR82, TCF3, TAF1C, RECQL, ARHGEF11, SNX2, GIPC1, UCK1, PEAR1, RNF31, MARF1, PRKAR2B, HDAC1, NME1, STX17, RBM12B, HECTD4, IQGAP2, RIF1, SIPA1L1, SIN3A, COPS3, RBM17, VAMP7, PRKD2, MTCL2, AMOTL1, ABI1, LSM12, PBRM1, SMARCAL1, GTPBP4, KIF13B, PSIP1, PCYT2, MYLK, CANX, RAB11FIP1, NRBP1, TUBB, BLVRA, TMX2, PRKDC, ESCO2, DIDO1, PICALM, PDE3B, FLNA, TMX1, HSD17B4, TRIP12, CBFA2T2, FOXJ2, CDC42BPA, MYH10, SLC9A1, SAP130, MTMR1, MKI67, WAC, RABGEF1, CHAF1A, RNF213, EP300, ARHGAP31, FBXO42, TRA2B, FOXO3, PCF11, USF1, EVL, PBXIP1, ELF4, RAB10, ELK1, NEK9, SIRT2, TMEM41B, ZFYVE26, PHF20L1, NCBP3, SCAF11, HSP90AB1, ARMCX3, TIMM44, VCF1, SH3BP5L, SYK, BNIP3L, SRCAP, GIGYF2, TFAP4, ARHGAP32, ATRX, SMAP2, NF1, KMT2A, TAF2, TJP1, DSN1, TOP2A, TBC1D5, CCDC71L, AMPD2, ATXN2L, H3C15, PTPRA, CCNK, SYAP1, SEC62, AFF4, RNF19A, CEP250, DCAF10, HCFC1, PIK3R4, RIPOR3, ADD3, VCP, RAD23A, CHD4, KIF5B, SCFD1, MSL3, TP53INP1, RAN, PRPSAP2, MYO18A, MYH9, MORC2, HMGXB4, PABIR2, FAM117A, CXCR4, TLK1, EIF4H, GSTCD, COG5, ANAPC2, YBX1, NDRG2, RNPC3, BCAR1, SRI, FYTTD1, ARID3A, SLC4A2, BRD9, GPATCH11, NUP188, TICRR, PSMD1, SNCA, AGPS, CTTN, FLII, HDLBP, BCR, MCM4, CENPF, DDX17, INPP5D, RUNX1, GMIP, ATN1, KIF11, TMF1, WRNIP1, GART, HBP1, ATF7IP, INTS3, WDR20, MYO9A, EMSY, RUFY1, CRELD2, SNRK, LRCH4, SNW1, PDLIM2, IKBKG, SIDT2, HNRNPA2B1, FOXO4, THRAP3, GBF1, MICAL1, TOR1AIP1, MGA, ADAM9, FLCN, EPN1, MOV10, SH3PXD2A, CCNL2, DDI2, ASPSCR1, PRPF40B, SLCO2B1, SORBS1, CLASRP, FYN, GTSE1, SLFN13, SUDS3, MYBBP1A, SLBP, NANS, MASTL, GSE1, NUP93, PLXDC2, CHEK2, TRPT1, EXOC1, TSC22D2, BCL2L11, ALG3, H1-5, CDCA3, FKBP15, USP5, GRAP2, ANLN, PKIB, ARPC5L, KATNA1, LRRC47, CNNM4, TBC1D2B, PSMD4, PPIP5K1, CEP131, TMEM245, TRPM7, PPFIA1, FOXK1, TMEM63B, CCNY, UBE2V1, OSBP2, RRP1B, PLCL2, PTK2, MAP4K4, RSL1D1, GRIPAP1, SNX17, HIRIP3, HASPIN, PPP6R3, SETD2, KIF16B, COIL, CWC25, UCKL1, CDK13, KRI1, PNISR, VPS26B, PAPOLA, KAT6A, TCP1, SMC3, SLC43A1, PLEC, ZCCHC17, DHX8, NFATC2, HUWE1, DOCK5, MAPKAPK3, PIAS1, WDR59, PHF10, SNX27, DCP1B, ZC3HAV1, RPL11, ARHGEF7, ANKHD1, RPAIN, TAL1, ASXL2, SCRIB, SCYL2, GON4L, EML3, SON, SQSTM1, POLR2A, CDK5RAP2, ZCCHC8, SFN, ATP6V1A, TACC3, HDHD2, CDC42EP1, ALG1L2, TCF20, PRDM2, OTUD4, C11orf68, PGAM2, PKM, GFPT1, NR3C1, KHDRBS1, SIRT1, NEK1, BABAM1, DOCK7, SLTM, BRD1, CHAF1B, LIG3, PLEK2, CARD9, CYB5B, RIC1, RBBP6, TRIM25, AGO2, LRRFIP2, CUL9, PA2G4, RALY, OXR1, ADRM1, RAB32, IFI16, BRWD3, ZNF335, SIPA1, LSP1, RBBP4, CHD1, PHRF1, SYTL4, DNAJC6, SKI, ZNF800, TAF6, HSF1, TNFRSF14, MBD4, CNNM3, IL6ST, AAAS, MBD1, ADARB1, FAM53C, PTGES2, PRRC2A, CCDC61, CDC23, TPD52L2, HMOX1, TLE4, IRF2BP2, NUP210, KLC2, SENP3, SDE2, INTS1, RPS27A, ZFC3H1, SUB1, USP39, RNF123, CHTOP, TMCC2, MAP3K20, XPO4, HIC2, MTFR2, ZC3H8, DYNC1LI2, GAB2, HJURP, SMCHD1, KCTD12, ARHGAP4, ARID4A, ARID1A, RASA3, SRSF1, INTS9, REPS2, SCAF8, RERE, FAM193A, SRP68, TMEM185B, SYNE1, SLC43A3, LCP1, STIM2, MACROH2A1, COASY, GTF3C2, JADE1, STRIP1, PNN, CD2AP, SLAIN2, TRAK2, AGFG1, HGSNAT, NPM1, POGZ, SLU7, RB1, WDR77, KIAA1191, RRP8, MON1B, EPB42, GATAD2A, RUBCN, SMARCA4, RPS10, DICER1, PFKFB3, ZFP91, TAOK3, WDHD1, CYBRD1, SLC15A4, LBR, LRBA, MELK, RPL3, ULK1, H2AX, HBG1, UBE2O, SMARCA2, SNRNP200, TAF10, OSBPL11, TRAPPC14, IGF2BP2, RBL1, AP3B1, DIS3, RPS26, GTF3C1, PHF21A, MADD, RBM7, ZC3H18, DCAF15, MAP4K5, SMARCC2, ATL3, GRN, ACLY, DBR1, CMTR1, STXBP5, PFAS, TP53BP2, ATP6AP1, ITGA4, RALGPS2, DYRK1B, BNIP2, EGLN2, MCM2, JPT1, FOXJ3, UBAP1, NELFA, PLEKHF2, MINDY1, SP100, ZNF326, CCAR1, WRN, SENP6, TOE1, NCAPD2, TBC1D22B, YWHAE, ZC3H13, RREB1, STARD3NL, VPS11, EIF2A, TMEM163, ELOA, DUS3L, CDC25C, WASHC2C, MYO1F, HDAC7, CD33, AP3D1, FBRSL1, PDCD5, SAFB2, POLDIP3, SPG21, ARHGEF18, CHD8, CHMP2B, PELP1, ABCF1, GLYR1, CCDC137, TERF2IP, KMT2D, UBE2E3, ZFYVE19, C9orf78, KDM6A, ATG2B, UBR4, CRYBG3, DUSP28, GAS7, NDE1, HSP90AA1, SPECC1, STIM1, PPIG, SPTA1, SMARCC1, UBR5, CNTROB, RENBP, KHSRP, RABGAP1L, OTUD5, CUX1, HMBS, PER2, ABI2, CYCS, CDK7, NOP2, RPS6KA4, PAK2, ACIN1, CFL1, NUCLEOLIN, TFDP1, IGF1R, RPS3, CNOT12, CD44, GTF2F1, STAU2, NCOA1, RAPGEF1, ACTG1, NOP9, C2CD2L, CPSF4, UPF3B, THOC2, CCT8, TRAF6, BOLA1, NCAPH2, CIZ1, PGRMC2, ATG2A, PRKCD, HSPH1, WIPI2, TMEM209, TGFBRAP1, HNRNPK, MTMR4, DBF4, RPS25, RBM5, ZNF407, SAFB, EIF4G1, PCGF6, NUP98, TARS1, MYCBP2, REEP4, MACO1, SETD1A, PLCB3, ANKZF1, MAP2K7, OPTN, ATP7A, SOX6, LAMTOR1, LATS2, SRSF8, DPYSL2, MPG, TUBA1C, SRSF11, ABCC5, EIF4G3, TOMM70, MAP1S, DCX, RIC8A, KAT8, FAM114A2, ZC3H4, ARMC8, KLHL9, SMARCA5, SLC4A1, BOD1L1, KDM3A, ATXN2, ERCC5, TMEM201, PI4K2A, SPG11, SREK1IP1, ACSS2, KCNAB2, WAPL, DKC1, FAM133B, MTA2, GATAD2B, PKP4, NSMCE3, HNRNPAB, DDX39B, EIF4ENIF1, ZNF507, RPA1, GLCCI1, MIB2, GPHN, MIEF1, CLSPN, BAZ1A, AAK1, PCNP, YY1, ERCC6L, PGRMC1, CAVIN2, FGFR3, RPS6KB1, RSRC1, PYCR2, LYSMD2, ERBIN, BUD13, ELF1, RSRP1, RELCH, RPL15, DMXL1, TBC1D22A, TAF3, SCLY, ANK1, ALKBH5, FNIP1, MON2, SMC1A, NMT2, STMN1, SUMO4, PDAP1, FKBP8, DHX9, KAT7, STIP1, VPS51, GOLGA3, LRWD1, NUMB, RPL18A, VPS50, EIF2AK4, PARP10, MDC1, RFX7, C9orf40, LARP4, ERC1, NUDC, SKA3, MAP1A, POLR1F, SYNCRIP, PPP1R12A, ADAR, TJP2, TRAPPC10, KDM7A, CLTC, DGCR8, ASMTL, USP19, RBM15, EPB41, ZFAND5, EIF5B, SLC30A1, SEC61B, CLINT1, RFC1, CCT4, USP15, PCNX3, TASOR, CELF1, TNK2, PLA2G4A, UBE2J1, ZNF318, LUC7L2, ZC3HC1, FCHO2, LARP4B, LIN54, MIOS, ARFGAP1, WDR91, BLM, MAP3K3, PHF6, BAG6, OSBPL5, STK10, GTPBP1, USP20, LEMD3, AHNAK, TPR, PRKAA1, HNRNPUL2, BICRA, SAMM50, PRC1, NASP, IARS1, ZNF148, CPNE1, R3HDM1, ITSN1, STRADA, KIF18B, TOPBP1, UNK, DBNL, XRN2, RAB8A, TMPO, TBC1D13, DDX54, PHKB, STUB1, PDHA1, SLC35B2, PATL1, RBM10, EIF3F, CIT, OSBPL8, PLEKHM1, PRP4K, PDCD11, H2BC13, SPEN, TJAP1, BCKDK, HBZ, MAP4, RBM6, OSER1, PRRC2C, PTPRC, KIF23, EPN2, DHCR7, SRGAP2B, NFIA, LMNA, LEO1, TBC1D10B, SLA, ATRIP, EIF3A, ZMYM2, RPL26L1, GPR155, CCNYL1, CDCA2, PUM2, CRY2, EHBP1, PTBP1, ARHGAP35, ATG9A, GTF2I, FAM53B, MICAL3, SSBP4, RCC1, E2F8, TRIM24, CDK9, SLC35F6, AFDN, SMG1, SRSF9, KIT, SH3BGRL2, PTDSS1, SEC22B, NCAPG, ANKRD12, DMXL2, WDFY3, ACD, CCNT2, PAPOLG, STX10, MVD, HMG20A, SLX4, RAB6A, NFRKB, OSBPL6, STON2, BAZ2A, AXIN1, WDR11, ZNF316, KLC3, ATXN1, DYRK3, MCMBP, TELO2, DDX20, SYMPK, NID1, SRRM2, NUP88, PPP1R18, ITPR1, SGMS1, TREX1, CBX3, AKT1S1, ARK2N, INCENP, RBL2, YOD1, MAP2K4, JMJD1C, ARVCF, NFATC3, SNIP1, XRCC6, RBM22, NFIX, MTA1, GSK3B, CCDC88A, KIF4A, HSPA4, DHX36, ARFGAP2, SMC4, PRAM1, EEF2K, FUBP1, HDGFL2, TLE3, CPEB4, ZNRF2, TRIM11, PPHLN1, EEF1AKMT2, RPL21, RBMXL1, PJA2, NCOA5, YRDC, KIF15, PTGES3, FMNL1, AHCTF1, ZNF219, HERC1, SSBP3, IMMT, SRF, DNMT1, PUM1, FBXL20, EML4, POLR1D, PRPF38B, DENND4A, UBAC1, MKNK2, GAB3, PSEN1, CCM2, DIAPH3, TCF12, EP400, HTATSF1, MAP3K1, CSTF3, PCNT, ACTR8, SRP72, NDUFAF2, APIP, LMTK2, GRK2, KATNB1, CDCA5, MUS81, BLTP1
Column: 42003_2025_8869_MOESM3_ESM.xlsx-Site_quant-Gene_name

Genes (266): CCT8, RELCH, RPS27A, RPS25, ARFGAP2, ACAP1, PSMA5, HBG1, PLEKHA2, CEP131, REPS1, CHEK2, UBAC1, CDH1, EEF1AKMT2, THRAP3, IMMT, ANLN, NPM1, EXOC7, HEMGN, CTNND1, DOCK2, MARCKS, TCOF1, FLCN, MPLKIP, IQSEC1, CELF1, ITPRID2, LRRFIP2, PDHA1, EHBP1L1, IGF2BP1, SCAF1, SPTB, MAPK8IP3, WDR44, SSH3, SSRP1, FRMD4A, SLC4A1, PNN, ASCC2, BUD13, RNF123, PRAM1, TPD52L2, RRAGC, KMT2C, HECTD1, UBE2O, EPS15L1, ATXN2, CNOT12, SLC29A1, ATN1, PCYT1A, UFD1, NADK, ANK1, ELOA, KIDINS220, ABI2, FOSL2, IGF2BP2, COG5, ARHGEF6, DEAF1, CEP170, FYN, TIMM44, SPTA1, MICALL2, ARHGAP15, STXBP5, YOD1, PSMC5, PICALM, TIMM8A, CHERP, MAP1A, ARVCF, PIK3C2A, DPYSL2, TMPO, NBN, MARF1, ARHGAP17, ITSN1, GMIP, HNRNPA1, H1-0, WDR20, KIF23, KLC2, PBRM1, TOP2A, CAPZB, RAB3IL1, PBXIP1, HNRNPD, HNRNPUL2, BCL6, CSRP1, RPL11, RALY, HNRNPLL, NR3C1, WDFY3, ACLY, MADD, PTGES2, PPHLN1, TP53INP1, MEPCE, MORC2, MAP4K5, MAPK6, AMPD2, TCEA1, EIF4G3, SLCO2B1, RPL26L1, CDC23, STMN1, HBB, RAB11FIP2, NDUFV3, SYK, PRRC2A, LARP1, LRBA, SNX2, GEM, ADD2, FTH1, ASAP1, DDI2, RAB23, SAFB, RPL14, HUWE1, SLC4A10, MAPRE2, VPS51, PLEK2, DENND4C, KIT, ABLIM1, STARD3NL, NDUFAF2, TANK, PNPLA2, FOXO3, SYNCRIP, SLC39A8, PPIP5K1, SHC1, PRKDC, CERT1, RFX7, MATR3, CDK7, BNIP3L, WDHD1, WWC3, PWP1, EIF4B, ADD3, TP53BP1, BICRA, CHAMP1, VIM, HSPB1, IKZF4, TRIM11, TFDP1, LMNA, ACAP2, RAB32, PRPF40A, RB1, PI4K2A, VPS26B, HBG2, LMNB1, CHTOP, AFDN, GFPT1, MYH10, EIF4G1, H1-2, MACIR, SH3PXD2A, RREB1, EIF4ENIF1, SUMO4, BRWD3, FBXO4, NCAPH2, ZNF22, ADD1, CEBPE, BAD, CIT, MED26, TMX1, SLC43A2, E2F8, SRSF9, APOOL, FLNA, BAZ1B, SLC38A1, RFX5, EPB41L2, OPTN, PPIP5K2, DMXL2, MICAL3, TMCC2, CHD4, SAXO6, C2CD5, HBA1, DOCK5, HPS4, OTUD5, RAD23A, PDCD4, SETD2, RPL12, CCM2, LBR, RPL34, ACIN1, TRAPPC14, PSMG1, ISCU, ABI1, COL19A1, RPL3, MARK3, TNS1, SRRM1, RBL1, TP53BP2, MKI67, ZBTB7A, SQSTM1, RANBP2, SMARCA5, DHCR7, RPL15, PTK2, SNX27, NOP9, PIK3R4, PSIP1, LPIN2, SLX4, SAFB2, RIPOR1, CCNK, MTF2
Column: 42003_2025_8869_MOESM4_ESM.xlsx-P1_1vsLuci-Gene_name

Genes (15): ITSN1, MADD, MICALL2, RREB1, ARHGAP17, FRMD4A, CIT, TNS1, MICAL3, ASAP1, RAB3IL1, PTK2, HPS4, OPTN, KIF23
Column: 42003_2025_8869_MOESM6_ESM.xlsx-Supplementary_Figure_7-Supplementary_Figure_7

Paper: PMC12528402
